Paper: PMC4011179
Gene lists read by software from the paper's tables and supplementary files (Rummagene). Names were converted to human gene symbols, whatever the organism studied; row order is not kept.

Column: v1.xml-Table_4-Unnamed_0
Genes (5): BAP1 KDM5C PBRM1 SETD2 VHL
